Paper: PMC10599021
Gene lists read by software from the paper's tables and supplementary files (Rummagene). Names were converted to human gene symbols, whatever the organism studied; row order is not kept.

Column: 12967_2023_4394_MOESM1_ESM.docx-1-Gene
Caption: (6 Gy) was employed to irradiate cells subjected to shCtl, shHOTAIR, shJMJD6 + shCtl, shLSD**1**  Additional file 1: Table S1. The sequences of shRNAs. Table S2. The primer sequences of RT-qPCR. Table S3. LncRNAs associated with liver cancer in the lncDieseas database
Genes (5): MAPK1, JMJD6, KDM1A, GAPDH, SOX2
